Paper: PMC11685473
Gene lists read by software from the paper's tables and supplementary files (Rummagene). Names were converted to human gene symbols, whatever the organism studied; row order is not kept.

Column: 41598_2024_Article_80226.nxml-Table_1-Gene
Genes (7): MT-ATP6, MT-CO1, MT-CYB, MT-ND1, MT-ND2, MT-ND3, MT-ND4

Column: 41598_2024_80226_MOESM3_ESM.docx-0-3
Genes (7): MT-ATP6, MT-CO1, MT-CYB, MT-ND1, MT-ND2, MT-ND4, MT-ND5
